Paper: PMC11109745
Gene lists read by software from the paper's tables and supplementary files (Rummagene). Names were converted to human gene symbols, whatever the organism studied; row order is not kept.

Column: main.nxml-Table_3-Name
Genes (5): ATP5PF, F2, F3, F5, F7

Column: main.nxml-Table_5-Name; main.nxml-Table_6-Func
Genes (5): F10, F11, F12, F8, F9
